Source: Rummagene, which extracts columns of genes from supplementary tables. Genes are given as human symbols even where the study used another organism, and not in the table's order.

Genes (1368): ABCB10 ABCB5 ABCB8 ABCC11 ABCC5 ABCD2 ABCG1 ABCG2 ACACB ACADL ACE ACOT11 ACP2 ACSM3 ACSM5 ACTA2 ACTC1 ACTG2 ACTN1 ACTN4 ACTR3C ACTRT3 ADA ADAM12 ADAM21 ADAM23 ADAMTS14 ADAMTS16 ADAMTS17 ADAMTSL2 ADAMTSL3 ADAT1 ADCY5 ADCY9 ADGRA2 ADGRD1 ADM2 ADPRH AEBP1 AFAP1L2 AGMAT AGPS AGT AHDC1 AHNAK AKAP19 AKAP5 ALDH16A1 ALDH1B1 ALDH1L2 ALDH9A1 ALPK2 AMIGO2 AMOT AMTN AMZ1 ANAPC7 ANGPTL1 ANGPTL5 ANK2 ANK3 ANKDD1B ANKRD1 ANKRD13A ANKRD50 ANO1 ANOS1 AP3B2 APOBR APOL4 APP AQP3 AQP5 ARAP2 ARB2A ARF3 ARF6 ARHGAP1 ARHGAP25 ARHGAP28 ARHGAP31 ARHGAP42 ARHGDIB ARHGEF16 ARHGEF6 ARHGEF9 ARK2C ARL9 ARMC6 ARMCX2 ARNT2 ARSA ARSB ARSL ASAP3 ASB16 ASB8 ASB9 ASIC1 ASNS ASPA ASPN ATL1 ATOSA ATP10A ATP1B1 ATP6AP1 ATP6V0D1 ATP8A2 ATPSCKMT ATXN1 ATXN1L AVIL B4GALNT1 B4GALNT3 B4GALT2 BAAT BABAM2 BACE2 BACH2 BAK1 BANK1 BBS9 BCHE BCL2L15 BHLHA15 BHLHE22 BHMT2 BICD1 BICD2 BLCAP BLNK BLTP2 BMPER BRF2 C10orf143 C11orf24 C12orf60 C12orf71 C16orf95 C19orf12 C1QL2 C1QL4 C1QTNF2 C1QTNF3 C1QTNF4 C1QTNF6 C1QTNF7 C1QTNF9B C1orf174 C1orf198 C2 C22orf23 C2CD3 C2CD4D C2orf15 C4orf33 C5orf46 C6orf132 C6orf89 CA13 CACNA1H CACNB4 CACNG4 CADM1 CALB2 CALCB CALD1 CALHM2 CALHM5 CALM3 CAMK1D CAMKMT CAPS2 CARD9 CARMIL1 CASQ1 CASZ1 CAVIN1 CBR4 CC2D2B CCDC152 CCDC154 CCDC167 CCDC200 CCDC3 CCDC34 CCDC80 CCDC97 CCIN CCM2 CCN2 CCN5 CCND2 CCNY CCNYL1 CCPG1 CD226 CD24 CD248 CD36 CD99 CD99L2 CDC14C CDC42BPA CDC42EP1 CDC50B CDC6 CDH10 CDIP1 CDK3 CDKN2A CDKN2B CDR2 CDYL CEACAM6 CELSR1 CEP126 CERCAM CFAP210 CFI CFL1 CHAC1 CHID1 CHPF CHRD CHRM3 CHRM5 CHRNA10 CHRNA7 CHST2 CHST3 CHSY3 CILK1 CIP2A CKAP4 CLCN4 CLEC12A CLEC1A CLEC20A CLHC1 CLN3 CLN8 CLU CMA1 CMKLR1 CMTM2 CNN1 COBLL1 COL11A1 COL1A2 COL6A6 COLGALT1 COLGALT2 COMMD2 COPZ2 CPB1 CPEB1 CPQ CPT1A CPZ CRACDL CREB3L1 CRHR2 CROT CRYBA4 CSNK1G1 CSPG4 CSRNP3 CSRP1 CST7 CTAG2 CTAGE4 CTSD CTSK CTSO CXCL12 CYB5R1 CYB5R3 CYP11A1 CYP2D6 CYP39A1 CYP46A1 CYREN CYRIA CYSRT1 DAAM2 DAB2 DAB2IP DAPK3 DCAF12 DCLK1 DCLRE1B DCT DDAH1 DDIAS DDX49 DEF6 DEGS2 DENND2C DEPTOR DESI2 DEUP1 DIAPH3 DIP2B DIRAS1 DLG5 DLX3 DLX4 DMD DNAI3 DNAJC12 DOC2B DOHH DOLPP1 DPAGT1 DPH1 DPY19L1 DPYSL3 DR1 DRAM1 DRC11 DSC1 DSC2 DSCC1 DSG2 DSP DTWD2 DUSP14 DUSP2 DVL3 DYRK2 DYSF DZIP1L DZIP3 EBF1 ECM2 EDA EDEM2 EEA1 EEF2K EEPD1 EFCAB8 EFEMP1 EFHD1 EFNA5 EFNB1 EGF EGFLAM EGR2 EHD1 EHD2 EIF4E3 EIF4G1 ELAC1 ELAPOR2 ELFN1 ELN EMC1 EMC10 EMG1 EML1 EMX2 ENAH ENAM ENPP6 EPDR1 EPHA3 EPHB2 EPHB3 EPPK1 EPS8L2 ERBB2 ERC1 ERI1 ESR1 ETFDH EVI5L EXOC3L1 EXT2 EXTL1 EZR F2R F7 FAAH FAAP100 FAAP24 FABP4 FAIM2 FAM120C FAM131B FAM133A FAM135B FAM13B FAM149A FAM151A FAM171A1 FAM174B FAM177A1 FAM185A FAM220A FAM228B FAM234A FAM240A FAM241A FAM53B FAM78A FAM90A1 FAT1 FBLIM1 FBLL1 FBLN1 FBN1 FBXL13 FBXL22 FBXO16 FBXW7 FCSK FDCSP FGD6 FGF14 FGF21 FGFR2 FGFRL1 FGGY FHIT FHL1 FHL3 FIGN FILIP1L FKBP11 FKBP14 FKBP9 FLI1 FLNA FLNC FMO1 FMO4 FMO5 FNDC3B FOXL2 FOXO6 FOXP2 FOXS1 FPR3 FRK FRMD6 FRMPD3 FRRS1 FRY FSIP1 FSTL1 FSTL3 FUCA1 FYN FZD8 GABRA1 GABRA5 GABRB2 GABRB3 GABRR1 GALM GALNS GALNT10 GALNT13 GALNT16 GALNT2 GAREM1 GARIN1A GARIN1B GARIN5A GASK1B GCN1 GCNT1 GDAP1 GDF10 GDPD5 GGCX GHR GIT2 GJA5 GLB1 GLI1 GLIPR1 GLIPR1L1 GLIPR1L2 GLIPR2 GLIS2 GLT8D2 GMPPA GMPPB GNA14 GNL3L GNS GOLGA6L4 GOLGA8N GOLGA8R GOLIM4 GOLM1 GOLM2 GP5 GPAA1 GPER1 GPR156 GPR17 GPR27 GPRASP1 GPRASP2 GPRIN3 GPT GPX8 GRHL1 GRHL3 GRID1 GRIK2 GRIK4 GRK4 GRN GSC GUCY1A1 GUCY1B1 GUCY2C GXYLT2 H3C6 HACD2 HAPLN1 HCN1 HDLBP HECW2 HEY2 HFE HGSNAT HHIPL1 HIPK4 HLA-DMA HMGB3 HNF1A HNMT HNRNPAB HNRNPM HOMER1 HOPX HORMAD2 HOXC10 HOXC8 HOXD1 HPGD HS6ST2 HSD17B6 HSPA12B HSPB6 HSPB8 HTATSF1 HTRA3 HTRA4 HYDIN ICMT IDUA IGDCC4 IGFBPL1 IGFN1 IL17D IL20RB IL26 IL34 INHBB INHBE INSYN1 INTS9 IPO13 IQCE IRAG1 IRF6 IRX3 IRX5 IRX6 ISLR2 ITGA11 ITGA9 ITGB2 ITGB5 ITGBL1 ITIH5 ITM2A ITPKB ITPRIPL2 JAG1 JAKMIP3 JAZF1 JCAD JDP2 JHY JMJD7 JPH2 JTB KATNB1 KAZALD1 KAZN KBTBD11 KBTBD8 KCNA1 KCNA2 KCNC4 KCND3 KCNE3 KCNH1 KCNIP3 KCNJ12 KCNJ6 KCNK15 KCNK5 KCNMB1 KCNMB4 KCNN3 KCNQ3 KCNT2 KCTD10 KCTD12 KCTD15 KCTD20 KCTD21 KCTD5 KDELR2 KHDRBS3 KIAA0040 KIAA0825 KIAA1549L KIF1B KIF5C KLF2 KLF6 KLF8 KLHL18 KLHL3 KLHL4 KLK2 KLK4 KRT10 KRT14 KRT16 KRT7 KRT75 LAMA2 LAMC1 LAMP2 LAMP5 LARGE1 LASP1 LCNL1 LFNG LGALS3BP LGMN LHPP LHX8 LILRB3 LIMCH1 LIMS2 LINGO1 LIPI LMF1 LMNA LMO2 LMO7 LNX2 LOX LOXL1 LOXL2 LPCAT3 LRATD1 LRIG3 LRP5 LRRC2 LRRC25 LRRC37A3 LRRC43 LRRC4C LRRC61 LRRC8A LRRN1 LRSAM1 LTC4S LZTS1 MACO1 MACROH2A2 MAGED4 MALL MAMDC2 MAN1B1 MAN1C1 MAN2A1 MAN2B2 MANBA MAP1A MAP1LC3C MAP2K6 MAP3K15 MAP4K1 MAP7 MAP7D1 MAPK10 MAPRE2 MAPRE3 MARCKS MARCO MARK1 MARVELD1 MARVELD3 MASP1 MAST2 MATN2 MATN3 MBTPS1 MC1R MCF2L MCM6 MCU MCUB MDGA1 MDK MDP1 MECOM MED22 MED27 MEGF6 MESD METTL16 METTL21A MFAP5 MFSD1 MGAT2 MGAT5B MICAL2 MICALL1 MICU1 MIPEP MISP MISP3 MLYCD MMP16 MMP28 MNDA MOGS MPDZ MPP7 MPZL1 MPZL3 MR1 MRAP2 MRAS MRO MROH8 MRTFA MSN MSRB3 MYB MYCBP2 MYCT1 MYH10 MYH9 MYL3 MYL9 MYLK2 MYO1H MYOM2 MYORG MYRFL NAA60 NADK NAGA NAGLU NALF1 NANOS3 NAP1L2 NAP1L3 NAP1L5 NBPF1 NBPF12 NCAM2 NCAPD3 NCDN NCKAP5L NDST1 NDUFAF8 NDUFC2 NECTIN1 NEDD9 NEFL NEK11 NELL1 NEXN NF2 NFIX NGEF NHLH2 NHSL2 NID2 NIPAL3 NKX2-2 NLGN4X NLRP2 NNT NOL6 NOMO2 NOSTRIN NOVA1 NPIPA1 NPNT NR2F6 NR5A2 NRSN2 NSFL1C NTF3 NTNG1 NTNG2 NUAK1 NUMBL NUP188 NXPH3 ODAM OGN OLFML1 OMD OPCML OPHN1 OR10Z1 OS9 OSBPL3 OSBPL6 OSGEP OSR2 OXTR P2RY8 P3H4 P4HA2 P4HB PACSIN1 PAF1 PALD1 PALLD PALM PANO1 PAPLN PAPPA2 PARM1 PARVA PCDH1 PCDH7 PCDHA1 PCDHA10 PCDHA11 PCDHA12 PCDHA13 PCDHA3 PCDHA5 PCDHA6 PCDHAC1 PCDHAC2 PCDHB11 PCDHB12 PCDHB13 PCDHB14 PCDHB15 PCDHB2 PCDHB4 PCDHB7 PCDHGA3 PCDHGA4 PCDHGA5 PCDHGA9 PCDHGB2 PCDHGC3 PCED1B PCNX3 PCOLCE PCSK1N PCSK7 PCYT1A PCYT1B PDE5A PDF PDGFA PDGFRL PDLIM7 PDSS2 PEA15 PEAK1 PET117 PEX26 PFN4 PGAP4 PHKB PHLDA3 PHLDB2 PICK1 PIEZO1 PIEZO2 PIGK PIGT PIGW PIK3AP1 PIK3C2B PIP5K1C PITHD1 PKD2L2 PKP1 PLA2G15 PLA2G1B PLA2G2A PLAC8L1 PLAC9 PLB1 PLBD1 PLBD2 PLCE1 PLCL1 PLD3 PLEKHG6 PLIN4 PLN PLOD3 PLPP1 PLPPR4 PLXDC1 PLXDC2 PLXNA1 PLXNA2 PMCH PMVK PNMA2 PODN POFUT1 POGLUT3 POLM POLR3H POMK POP1 POPDC2 POSTN POU3F2 POU6F1 PPARGC1B PPIC PPIL2 PPM1E PPM1L PPP1R14B PPP1R2B PPP3CA PRADC1 PRCC PREB PRKDC PRKN PRMT8 PRR14L PRR4 PRRC2B PRSS23 PSAP PSAT1 PSKH1 PSME4 PTCHD1 PTGDS PTGIS PTPDC1 PTPN13 PTPN21 PTPN4 PTPRB PTPRD PTTG1IP PXDC1 PXMP4 QNG1 QRICH2 R3HCC1 RAB15 RAB6B RAD51AP2 RAD51B RAD54B RAP1GAP RARA RASEF RASGRP1 RASL12 RASSF2 RASSF6 RASSF9 RBM34 RCN3 RCVRN RDH10 RDH13 RFLNA RFLNB RGCC RGS3 RGS8 RHOA RHOC RHOJ RIC8A RIMBP2 RIMS1 RIMS4 RIPPLY2 RNASEL RNF103-CHMP3 RNF121 RNF125 RNF150 RNF25 ROGDI ROPN1 ROR1 ROR2 RPH3AL RPN2 RRBP1 RREB1 RSKR RSPH10B RSPH4A RTKN2 RTN1 RTN4RL1 RUNDC3B RUNX1T1 RYR2 RYR3 S100A16 SALL3 SALL4 SAMD15 SAMD3 SAMD9L SCARA5 SCG2 SCN2A SCN3B SCPEP1 SCRG1 SCT SDC1 SDC2 SDF4 SDK2 SEC24D SEC63 SEL1L3 SELENON SELENOP SELPLG SEMA3A SEMA3C SEMA6B SEMA7A SEPHS1 SEPTIN11 SEPTIN9 SERINC5 SERPINH1 SESN3 SEZ6L SFRP4 SFT2D2 SFTPD SFXN5 SGCG SGMS2 SGPL1 SH2D3C SH2D6 SH3GLB1 SH3PXD2A SH3RF3 SHE SHISA2 SHROOM3 SIDT2 SIL1 SIPA1L2 SIRT2 SIX2 SIX3 SLC10A3 SLC10A5 SLC15A1 SLC1A7 SLC22A1 SLC22A14 SLC22A2 SLC24A2 SLC25A20 SLC25A34 SLC25A44 SLC26A1 SLC2A12 SLC30A4 SLC30A6 SLC35A4 SLC35F4 SLC36A1 SLC38A10 SLC38A12 SLC40A1 SLC4A2 SLC51A SLC60A1 SLC6A9 SLC7A4 SLC7A6 SLC7A7 SLC9A9 SLCO3A1 SLCO4C1 SLITRK1 SLITRK6 SLMAP SLX4 SMCO4 SMG6 SMIM22 SMOC2 SNCAIP SNX17 SNX18 SNX24 SORT1 SOWAHA SPARC SPARCL1 SPATA22 SPATS2L SPDYE2 SPDYE21 SPINK6 SPRN SPTA1 SPTAN1 SPTB SPTBN2 SPTBN5 SPTLC2 SPTLC3 SRFBP1 SRPK3 SRSF6 ST6GAL1 ST6GAL2 STAC3 STEAP4 STIM1 STIM2 STK17B STK38 STK40 STOML1 STON2 STS SULF2 SULT1A1 SULT4A1 SUMF1 SUOX SUSD4 SUSD5 SVEP1 SYBU SYDE2 SYN3 SYNC SYNE1 SYNPO2 SYNPO2L SYPL2 SYTL2 TAFA5 TAGLN TAT TAX1BP3 TBC1D3F TBCCD1 TCF7L2 TCN2 TCTA TDO2 TECPR2 TENM2 TENM3 TENT5A TES TET3 TEX2 TEX53 TGFB2 THBS1 THBS2 THBS3 THBS4 THNSL2 THY1 TIAM1 TLE4 TLL2 TLN1 TLN2 TLR1 TLR6 TM2D2 TMC5 TMCC1 TMED10 TMEFF2 TMEM106A TMEM109 TMEM119 TMEM132E TMEM175 TMEM198 TMEM200A TMEM215 TMEM229B TMEM237 TMEM260 TMEM266 TMEM37 TMOD1 TNFRSF10C TNFRSF1A TNFRSF25 TNFSF10 TNN TNNC2 TNS2 TOM1L2 TOR1AIP1 TOR1B TOR2A TP53I11 TP53I3 TP63 TPD52L1 TPH1 TPM1 TPX2 TRAF5 TRAIP TRAK1 TRAM1L1 TRAPPC2 TRAPPC3L TRDN TRIM31 TRIM6 TRIM67 TRPC3 TSPAN18 TSPAN7 TSR2 TSSK2 TTC23 TTC28 TTC9 TUBA1B TUBB2A TUBB2B TUBB4B TUBB6 TXNDC16 TXNRD3 U2AF1L4 UBE2E2 UBE2L5 UBFD1 UBR3 UBR7 UBTD2 UCHL3 UHRF1 UNC5B URB2 USHBP1 USP2 USP38 USP5 VASN VAX2 VCAN VCL VDR VEGFD VGLL3 VIT VLDLR VPS9D1 VSTM5 VWC2 WDR41 WDR77 WDR93 WIZ WNK1 XAF1 XKR6 XPNPEP2 XRCC2 XYLB XYLT1 YKT6 YWHAG YWHAH YY2 ZBED3 ZBTB14 ZBTB47 ZBTB7B ZFHX2 ZFHX4 ZFP42 ZFYVE26 ZGLP1 ZIC1 ZIC4 ZKSCAN3 ZKSCAN7 ZMAT3 ZMPSTE24 ZNF106 ZNF20 ZNF233 ZNF281 ZNF30 ZNF324B ZNF329 ZNF365 ZNF385D ZNF391 ZNF407 ZNF419 ZNF423 ZNF429 ZNF469 ZNF512B ZNF551 ZNF568 ZNF583 ZNF611 ZNF624 ZNF668 ZNF682 ZNF699 ZNF703 ZNF711 ZNF713 ZNF772 ZNF793 ZNF805 ZNF827 ZNF835 ZNF843 ZNF860 ZNF93 ZSCAN25 ZWILCH ZWINT
Column: 10565_2026_10251_MOESM8_ESM.xlsx-sMSC_Cluster_5-A3GALT2

Genes (1642): AACS AAMDC AARSD1 ABCC6 ABCD1 ABCD4 ABCF3 ABCG4 ABCG8 ABHD11 ABHD16A ABHD2 ACAA2 ACADS ACAN ACD ACIN1 ACLY ACOX1 ACOX3 ACP4 ACSF2 ACTR1A ACTR1B ACTR5 ACVR2A ACVRL1 ADAM10 ADAM19 ADAM22 ADAM33 ADAMTS13 ADARB1 ADCK5 ADCY7 ADD2 ADGRB1 ADGRB2 ADGRL1 ADGRL2 ADH1B ADH1C ADORA1 AGAP1 AGAP5 AGAP6 AGER AGGF1 AGL AGO1 AHCYL1 AIFM3 AJM1 AKAP13 AKAP3 AKAP9 AKT1 AKT2 ALAD ALKBH4 AMER1 AMOTL1 AMT ANAPC2 ANGEL1 ANGPT1 ANGPTL2 ANKFY1 ANKIB1 ANKLE1 ANKRD35 ANKRD44 ANKRD52 ANKRD61 ANKRD65 ANKS1A ANO8 ANP32E ANTXR1 ANXA2R ANXA6 ANXA9 AP1G2 AP2M1 APBB1IP APBB2 APPL2 AR ARAP1 ARF5 ARFGAP1 ARFRP1 ARHGAP11A ARHGAP30 ARHGAP32 ARHGAP4 ARHGEF1 ARHGEF17 ARHGEF25 ARHGEF40 ARID1B ARL6IP4 ARMC2 ARMC5 ARMCX5 ARMH4 ARMS2 ARNT ARPC1B ARR3 ASB13 ASH1L ATAD2B ATAT1 ATF7 ATF7IP ATG16L2 ATG4B ATG7 ATOH8 ATP1A1 ATP2B4 ATP7B ATP8B2 ATRN ATXN7L3 AUH AUTS2 B3GALT4 B3GLCT B3GNT7 B3GNT8 B3GNT9 B4GALT1 B4GALT4 B4GALT5 B9D1 BAALC BACC1 BACE1 BAHCC1 BAZ1B BBOX1 BCAR1 BCL2L12 BCL9 BCL9L BCOR BET1L BHLHE41 BICRA BMF BMP3 BMPR1A BNC2 BOLA2-SMG1P6 BPHL BPNT1 BPTF BRAT1 BRD3 BRD3OS BRSK2 BTBD19 BTBD6 BTD C11orf21 C11orf42 C14orf132 C16orf86 C16orf89 C17orf107 C18orf54 C19orf47 C1RL C1orf115 C1orf122 C1orf216 C1orf226 C1orf50 C20orf204 C21orf58 C22orf15 C3orf18 C4B C4orf46 CA11 CABIN1 CACNA1C CALCRL CAMK2G CAMKK1 CAPN15 CAPZB CARD6 CARMIL3 CASD1 CASK CASP2 CAVIN3 CBX1 CBX2 CBX5 CCAR2 CCDC102A CCDC106 CCDC120 CCDC127 CCDC134 CCDC142 CCDC180 CCDC186 CCDC190 CCDC192 CCDC28B CCDC54 CCDC8 CCDC81 CCDC85A CCDC87 CCDC89 CCDC9B CCND3 CCP110 CCR5 CD151 CD2AP CD300C CD74 CD86 CDC25C CDC42BPG CDCA3 CDH3 CDHR3 CDIPT CDK10 CDK16 CDK9 CDNF CDR2L CDSN CENPI CENPL CENPP CENPT CEP57L1 CEP63 CEP72 CEP76 CEP78 CES4A CFAP221 CFAP99 CGB7 CHAD CHD3 CHD4 CHD5 CHD8 CHD9 CHKB CHMP6 CHPF2 CHRFAM7A CHRNB1 CHRNB2 CHRNE CHRNG CHST12 CHST14 CHST5 CHTF18 CHTF8 CIB2 CIC CIITA CILP2 CIMAP1C CIMAP3 CIROP CKLF CKMT2 CLDN18 CLEC18C CLRN3 CLSPN CLSTN1 CLSTN3 CLTCL1 CMIP CNGA4 CNOT12 CNP CNPY2 CNTN2 CNTROB COCH COL15A1 COL1A1 COL4A5 COL4A6 COL6A1 COMMD5 COPG1 COQ9 COX18 CPNE1 CPS1 CPSF1 CPSF4L CPTP CPVL CRABP2 CRACR2B CRIP2 CRIP3 CROCC CRTAM CRTAP CRTC1 CRY2 CSAD CSNK1G2 CSTF2T CTBP1 CTCF CTDSP2 CTNND1 CTPS2 CTRL CUL7 CUX1 CUZD1 CX3CL1 CXCL13 CXCR5 CXXC5 CYB561A3 CYB561D1 CYB5D1 CYB5D2 CYP17A1 CYP2A6 CYP2A7 CYP2E1 CYP2J2 CYTH4 DACT3 DBH DBN1 DBNDD1 DBNL DBR1 DCAF15 DCAF5 DCAF7 DCC DCHS1 DCTN3 DDHD2 DDX23 DDX42 DENND2B DENND2D DENND6B DEPDC5 DEXI DGAT1 DGCR2 DGCR8 DGKQ DHRS12 DIP2C DIXDC1 DLEU7 DLGAP1 DLX5 DLX6 DNAAF8 DNAI1 DNAJC4 DNAJC5 DNAL1 DNASE1L2 DNLZ DNM2 DNMT3A DOK3 DOK4 DPEP1 DPPA4 DPYSL2 DRC3 DRC4 DRC9 DSG4 DSN1 DTX3 DTYMK DUOX2 DUOXA2 DYNC1I1 DYNC1LI2 DZIP1 ECH1 ECRG4 EDC4 EDDM13 EEF1AKMT1 EFCAB5 EFCAB6 EFEMP2 EFNB2 EFS EGFL8 EGLN2 EHBP1L1 EHD3 EHMT1 EIF4A1 EIF4E2 EIF4EBP2 EIF4EBP3 ELAVL2 ELMOD3 EME2 EMID1 EMILIN1 EMILIN3 EML3 ENC1 ENG ENPP3 ENTPD1 EPB41L2 EPHB4 EPHB6 ERFL ERN2 ERVMER34-1 ERVW-1 ESPN ESPNL ESRRB ETV2 ETV6 EVL EWSR1 EXOC7 EXTL2 EYA3 F10 FAABTP FADD FAM114A1 FAM120B FAM124B FAM156B FAM168A FAM171A2 FAM193B FAM20C FAM228A FAM53C FAM89B FANCC FANCD2OS FANCG FARP2 FASTK FAT2 FAT4 FBH1 FBLN2 FBLN5 FBXL15 FBXL19 FBXL8 FBXO3 FBXO34 FBXO36 FBXO41 FBXO9 FBXW9 FCGBP FEN1 FER1L5 FERD3L FES FGF12 FGFR1 FGL2 FHOD1 FIBIN FIZ1 FKBP10 FKBP1B FKBP5 FKBPL FLG FLYWCH2 FMNL1 FMNL3 FNDC5 FOSL2 FOXN3 FOXO3 FOXO3B FOXO4 FOXP1 FOXRED1 FRAS1 FSCN1 FTO FTSJ1 FUS FUT4 FUT8 FUZ FZD1 FZR1 GAA GABBR1 GADD45B GAK GAL3ST3 GALC GALNT5 GAREM2 GAS2L1 GASK1A GBF1 GDAP1L1 GDPD3 GFAP GFI1 GHDC GINS1 GLG1 GLI2 GLI3 GLIS1 GLP2R GM2A GMIP GNAI2 GNAO1 GNB3 GNG2 GNG4 GNG8 GNL1 GNRH2 GOLGA2 GOLGA8H GOLGA8K GOLGA8O GOLGA8Q GOLGB1 GOPC GPR162 GPR173 GPR19 GPR35 GPR78 GPR88 GPRIN1 GPSM1 GPSM2 GPX2 GRAMD1B GRAMD4 GRB2 GREB1L GRIN2D GSDMC GSDMD GSE1 GSN GTF2I GTF3C1 GTF3C2 GTF3C4 GTPBP3 GUCY2D GVQW3 H1-0 H2AZ2 HAAO HACD4 HAUS4 HCFC1R1 HCFC2 HDAC6 HECTD4 HENMT1 HERC1 HERC2 HES2 HEXD HEXIM1 HEYL HHAT HHIPL2 HIC1 HIP1 HIRIP3 HLA-DMB HLA-DOB HMBS HMGN5 HMGXB3 HNRNPA0 HNRNPA1L2 HNRNPR HNRNPUL1 HOOK3 HOXA10 HOXA11 HOXA2 HOXB4 HOXB7 HOXC4 HOXC5 HOXC6 HOXC9 HOXD3 HOXD9 HP1BP3 HRNR HS6ST1 HSD11B1L HSD11B2 HSF4 HSPA2 HSPB9 HTD2 HTT HYAL2 HYI ICAM2 ID3 IDH2 IFI44 IFI44L IFITM3 IFT122 IGFBP4 IGFL3 IGSF3 IGSF8 IHH IKBKE IL11RA IL13RA1 IL16 IL17RC IL18BP IMPA2 INAFM1 INCENP INIP INO80B INO80E INPPL1 INTS1 INVS IP6K3 IPO9 IPPK IQCC IQSEC1 IQSEC3 IQUB IREB2 IRS1 ITPR2 JPH3 JRK KALRN KANK2 KATNAL1 KATNBL1 KBTBD4 KBTBD6 KBTBD7 KCNA7 KCNAB2 KCND1 KCND2 KCNE2 KCNE4 KCNIP2 KCNK12 KCNRG KCTD14 KDM4D KDM8 KIAA0930 KIAA1217 KIAA1328 KIDINS220 KIF11 KIF22 KIF26B KIF5A KIFAP3 KIRREL1 KLC1 KLC4 KLF13 KLHL20 KLHL22 KLHL31 KLRG1 KMT2C KMT2D KNOP1 KNTC1 KRABD2 KREMEN1 KRIT1 KSR1 LAMB2 LAMTOR2 LBX2 LCAT LCTL LDB1 LDB3 LDLRAD4 LEKR1 LEMD3 LGR4 LHX2 LILRA6 LIMD2 LIMK1 LIMK2 LINS1 LIPT2 LKAAEAR1 LLGL1 LMAN2L LMCD1 LMF2 LMNTD1 LMTK3 LNPEP LOC102724560 LOC102724594 LPAR2 LPAR4 LPCAT2 LPIN3 LRCH4 LRFN1 LRFN3 LRP11 LRP3 LRP6 LRRC14 LRRC14B LRRC17 LRRC3 LRRC34 LRRC4B LRRD1 LRRIQ4 LRRTM2 LSP1 LSR LTB4R2 LTBP2 LY6D LY6E LYNX1 LZTR1 MADCAM1 MADD MAGED1 MAGED2 MAGED4B MAGEL2 MAGI3 MAGIX MAMDC4 MAP3K6 MAP4K5 MAP6D1 MAPK7 MAPKBP1 MARK2 MARK3 MAST4 MATCAP1 MAZ MBD3 MBD5 MBLAC1 MBNL3 MCC MCM3 MDC1 MED23 MED24 MEGF8 MEIS2 MEOX2 MESP2 MFAP2 MFSD11 MGARP MGAT1 MIB2 MIDN MIMS2 MINDY1 MKKS MLLT1 MLLT6 MLN MLXIP MMP11 MMP14 MMS22L MN1 MON2 MPRIP MRGPRF MROH7 MRPL16 MRPL53 MRPS34 MRTFB MSANTD1 MSH4 MSI1 MSL1 MSL2 MSRB2 MST1R MTA2 MTERF4 MTFR1L MTLN MTMR11 MTMR3 MTR MTRFR MTX1 MUC1 MXD4 MXRA7 MXRA8 MYADML2 MYL6 MYO18A MYO1D MYO9B MYOM1 MYOZ3 MYT1 N4BP1 NAA40 NAALADL2 NADK2 NAGK NAPSA NAT14 NAV1 NBEAL1 NCAPD2 NCAPH2 NCBP3 NCOR2 NDFIP1 NDN NDOR1 NDST2 NDUFA5 NECTIN4 NEK9 NEO1 NET1 NEURL4 NFATC1 NFIA NFIC NHERF2 NHSL1 NID1 NISCH NKAIN3 NKAIN4 NKTR NKX2-5 NKX3-2 NLRC5 NME2 NME4 NOD1 NPHP4 NPIPA7 NPW NR1H3 NR1I2 NR1I3 NREP NRIP1 NRIP2 NRM NSD1 NT5DC2 NTF4 NTMT2 NTN3 NTRK1 NUCKS1 NUDT16L1 NUDT18 NUDT4 NUMA1 NUP62 NUTM2B NUTM2D NUTM2F NXNL2 NYNRIN OBSL1 ODF2L OGFOD2 OLFML2B OLFML3 OMP OPRL1 OR2A1 OR2A42 ORAI2 ORMDL3 OSBPL2 OSBPL5 OTOF OTUD7A OTUD7B OVOL3 OXLD1 OXR1 P2RY6 P3H1 P3H3 PABIR1 PABPC5 PAFAH1B3 PAK3 PAM16 PANK1 PANK2 PAPPA PAPSS1 PBLD PBX1 PBXIP1 PCBP4 PCDHA2 PCDHA7 PCDHB10 PCDHB16 PCDHB3 PCDHB5 PCDHB6 PCDHB8 PCDHGA1 PCDHGA10 PCDHGA12 PCDHGA6 PCDHGB3 PCDHGB6 PCDHGB7 PCDHGC4 PCDHGC5 PCNT PCSK5 PCYOX1 PDE11A PDIA5 PDK2 PDPK1 PEBP4 PER2 PEX6 PFKFB1 PGAM4 PGAP3 PGBD1 PGP PHAF1 PHETA1 PHETA2 PHF12 PHF2 PHF21B PHF23 PHF8 PHKA2 PHLDB1 PHPT1 PHRF1 PIANP PIDD1 PIGC PIGG PIGQ PIGX PIMREG PIP4K2B PITX1 PKD1 PKDREJ PKNOX2 PLAU PLCB3 PLCD4 PLCG1 PLEKHA4 PLEKHB1 PLEKHG2 PLEKHG5 PLEKHH2 PLEKHH3 PLIN3 PLK5 PLP1 PLPP3 PLPP7 PLXNA3 PLXNB2 PLXNB3 PLXND1 PML PNMA8A PNMA8B PNPLA7 PODNL1 POFUT2 POGLUT2 POLA2 POLD1 POLE POLG POLK POLR2A POLR2L POMC POMZP3 POP5 POU3F3 POU5F2 PPHLN1 PPP1R1B PPP1R9B PPP2R3B PPP4R1 PPP5C PPP6R2 PRB2 PRDM2 PRELP PRICKLE1 PRIMPOL PRKACA PROCA1 PRPF38B PRPF40B PRPS1 PRR19 PRR22 PRR29 PRR3 PRR5 PRRG2 PRRG3 PRSS36 PRUNE2 PSCA PSMG3 PSORS1C2 PTGFRN PTMS PTPA PTPN5 PTPN7 PTPRS PXDN PYCR3 QTGAL RAB11B RAB11FIP3 RAB1B RAB24 RAB2A RAB30 RAB37 RAB40B RAB42 RAB4B RABEP2 RABL2A RAD51AP1 RAET1G RAG1 RAI14 RALGDS RANBP1 RANBP3 RAPGEFL1 RARG RASD2 RASL11A RASL11B RBFA RBFOX2 RBM20 RBMS1 RBP5 RCC1L RCC2 RCOR2 RECK RECQL4 REM1 RERE RETREG1 RETREG3 RFPL1 RFX5 RGMA RGN RGS19 RHBDF2 RHOBTB1 RHOBTB2 RHOBTB3 RHOD RHOT2 RHPN1 RING1 RNASEH2B RNF180 RNF207 RNF212 RNF224 RNF43 RRAGA RTF1 RTKN RTL6 RTL8B RTL8C RTN2 RTN4RL2 RUMY1 RUMY2 RUMY3 RUNX1 RUSC1 RYK S1PR5 SAFB SAFB2 SAMD11 SAMD14 SARDH SARM1 SARNP SATB1 SAYSD1 SBF2 SBK1 SCAND3 SCARA3 SCARB2 SCARF2 SCART1 SCD5 SCGB2B2 SCNN1D SCUBE3 SEC16A SEC16B SEC24C SELENOH SELENOO SEMA3B SEMA3D SENP3 SENP7 SEPTIN2 SERF1B SERPINC1 SERTAD3 SERTAD4 SETMAR SETSIP SFT2D3 SFXN3 SGCB SGSM2 SH2D3A SH2D7 SH3BP2 SH3BP5L SH3GL1 SHCBP1L SHPRH SHROOM2 SIX1 SIX4 SKA2 SKI SKIC2 SKOR1 SLC12A4 SLC12A9 SLC24A3 SLC25A13 SLC25A42 SLC25A45 SLC25A53 SLC26A2 SLC26A5 SLC27A3 SLC29A2 SLC2A10 SLC33A2 SLC35B2 SLC35D1 SLC35G6 SLC38A3 SLC38A4 SLC39A1 SLC39A7 SLC46A1 SLC49A3 SLC4A3 SLC5A12 SLC66A2 SLC67A2 SLC7A8 SLC7A9 SLC9A5 SMAD1 SMAD6 SMAD7 SMAD9 SMARCA2 SMARCC2 SMARCD3 SMC1A SMC5 SMIM10L2B SMIM21 SMO SMYD4 SNAPC4 SNED1 SNF8 SNRNP70 SNRPN SNTB2 SNURF SNX15 SNX30 SOD3 SORBS2 SOX15 SOX2 SOX6 SP7 SPATA31G1 SPATA33 SPATS2 SPDEF SPDYE1 SPDYE6 SPECC1 SPEM2 SPG7 SPIN1 SPIN2A SPIN4 SPOCK2 SPPL2B SRCAP SRGAP2 SRGAP2B SRGAP2C SRRM2 SRRT SRSF2 SRSF3 SSBP2 SSBP3 SSH3 ST3GAL2 ST3GAL3 ST3GAL4 ST6GALNAC5 ST8SIA4 STARD5 STARD9 STAT6 STBD1 STK25 STK36 STKLD1 STRADA SUFU SUGP2 SULF1 SULT1C4 SUMO3 SUMO4 SUN2 SURF4 SUV39H1 SUV39H2 SYNJ2BP SYT8 SZT2 TAC4 TAF15 TAF1C TAF7L TAMALIN TAOK2 TAPBP TAS2R10 TBATA TBC1D10C TBC1D16 TBC1D9 TBC1D9B TBL1XR1 TBX6 TBXA2R TCAF1 TCEA2 TCEA3 TCEANC2 TCF25 TCIRG1 TCTN1 TCTN2 TEAD1 TECTB TEDC2 TEKTIP1 TEP1 TEX22 TFDP2 TFEB TFPT TGFB1 TGFBR1 TGIF2 TGOLN2 THADA THOC6 THPO THRA THTPA TIGD5 TIGD6 TIMP2 TLCD4-RWDD3 TLE6 TLL1 TM9SF1 TM9SF3 TMED9 TMEM102 TMEM108 TMEM121 TMEM129 TMEM131L TMEM141 TMEM145 TMEM150C TMEM160 TMEM184B TMEM214 TMEM216 TMEM244 TMEM248 TMEM25 TMEM255B TMEM278 TMEM80 TMEM86B TMEM92 TMEM94 TMPRSS11D TMPRSS5 TMT1A TMTC2 TMUB2 TNFRSF19 TNFSF13 TNK2 TNRC18 TNRC6B TOB2 TOGARAM1 TOMM40L TONSL TOP3A TP53BP1 TP53RK TPCN2 TPD52 TRA2B TRABD2B TRADD TRAFD1 TRAPPC10 TRAPPC12 TRAPPC14 TRAPPC5 TREH TRERF1 TRHR TRIL TRIM17 TRIM3 TRIM32 TRIM46 TRIM61 TRPC4AP TSC2 TSKS TSNAXIP1 TSPAN15 TSPAN32 TSPO2 TSPYL1 TSSK4 TSTD2 TTC21A TTC34 TTC36 TTC7A TTK TTLL11 TTLL3 TTLL9 TTPAL TTYH3 TUB TUBA1A TUBB3 TUBG1 TUBG2 TUBGCP5 TUBGCP6 TXNDC15 TXNDC2 TXNDC5 TYK2 U2AF2 UBA5 UBE2Q2 UBL3 UBR4 UBR5 UBTF ULK1 UNG UNK UPF1 UPRT UQCC4 UQCR11 USF3 USP11 USP17L2 USP20 USP21 USP35 USP51 VANGL2 VASH1 VCF2 VGLL4 VMAC VN1R1 VPS13B VPS13D VTN VWA5A WBP1L WDFY4 WDR20 WDR24 WDR27 WDR46 WDR62 WDR82 WDR91 WEE2 WIPF1 WWOX WWTR1 XRCC3 XXYLT1 XYLT2 YIPF2 YPEL1 ZACN ZBED1 ZBED5 ZBTB16 ZBTB22 ZBTB4 ZBTB49 ZBTB5 ZC3H12B ZC4H2 ZCCHC14 ZCCHC24 ZCCHC3 ZDHHC15 ZDHHC16 ZER1 ZFHX3 ZFP30 ZFP36L1 ZFP36L2 ZFP41 ZFP69B ZFYVE28 ZGPAT ZHX1 ZHX3 ZKSCAN4 ZMIZ1 ZMYM3 ZNF10 ZNF100 ZNF117 ZNF133 ZNF157 ZNF17 ZNF174 ZNF180 ZNF184 ZNF221 ZNF248 ZNF251 ZNF256 ZNF266 ZNF273 ZNF276 ZNF287 ZNF304 ZNF334 ZNF341 ZNF35 ZNF362 ZNF41 ZNF43 ZNF431 ZNF436 ZNF444 ZNF445 ZNF45 ZNF454 ZNF462 ZNF467 ZNF483 ZNF491 ZNF492 ZNF497 ZNF500 ZNF510 ZNF513 ZNF521 ZNF526 ZNF527 ZNF549 ZNF552 ZNF559-ZNF177 ZNF563 ZNF564 ZNF565 ZNF566 ZNF576 ZNF592 ZNF606 ZNF607 ZNF608 ZNF609 ZNF610 ZNF613 ZNF618 ZNF641 ZNF646 ZNF652 ZNF658 ZNF66 ZNF660 ZNF662 ZNF671 ZNF688 ZNF692 ZNF70 ZNF707 ZNF714 ZNF726 ZNF76 ZNF763 ZNF764 ZNF765 ZNF776 ZNF778 ZNF785 ZNF81 ZNF813 ZNF821 ZNF837 ZNF846 ZNF852 ZNF879 ZNRF2 ZSCAN20 ZSCAN22 ZSCAN5A ZSWIM1 ZSWIM3 ZSWIM8 ZZEF1
Column: 10565_2026_10251_MOESM8_ESM.xlsx-sMSC_Cluster_6-A1BG

Genes (794): ABCA1 ABCG5 ABTB2 ABTB3 ACADVL ACAP3 ACKR1 ACKR3 ACSBG2 ACSS3 ACTA1 ADAMTS10 ADAMTS2 ADAMTS20 ADAMTS3 ADAMTS4 ADAMTS7 ADAMTS9 ADCY8 ADD3 ADRA2A ADRA2C AFF2 AIM2 AK1 ALDH18A1 ANGPTL3 ANGPTL4 ANKH ANO9 AOPEP APLP1 APOE AQP1 ARHGAP33 ARHGAP44 ARHGEF4 ARID3C ARID5A ARL10 ARL15 ARL4C ARPC5L ARRDC4 ARSI ASIC3 ASPRV1 ASS1 ATG4A ATP5IF1 BASP1 BEGAIN BEND6 BGN BHLHE40 BICC1 BLOC1S6 BMP1 BMPR2 BOC BPGM BPI C10orf105 C11orf96 C1GALT1C1L C1QTNF12 C1R C1S C3AR1 C3orf80 C5orf15 C6 C8G C9 CABCOCO1 CABLES1 CACFD1 CACNA1A CACNA1E CACNA1G CADM3 CAMK2A CATSPERT CAVIN4 CCDC121 CCDC170 CCDC40 CCDC88A CCN4 CCNJL CD101 CD276 CD37 CD4 CDH11 CDH23 CDK2AP1 CDK6 CDO1 CDX1 CEMIP CEP112 CGB8 CGNL1 CH25H CHI3L1 CHI3L2 CHIT1 CHMP2B CHRDL2 CHST11 CHST15 CHST6 CHST8 CHSY1 CILP CIMAP1D CIMIP2A CKS1B CLCA2 CLCF1 CLCNKB CLDN7 CLEC18A CLIC3 CMTM1 CMTM3 CMYA5 CNN3 CNPY4 CNTNAP3C COL12A1 COL14A1 COL16A1 COL18A1 COL27A1 COL2A1 COL3A1 COL4A1 COL4A2 COL5A1 COL5A2 COL5A3 COL6A3 COL8A1 COL8A2 COLEC11 COMP COX7A1 CPE CPN2 CPXM1 CRISPLD1 CRISPLD2 CRLF1 CRTAC1 CSGALNACT1 CSMD2 CSRP2 CTHRC1 CTNNB1 CTTNBP2 CYBA CYBRD1 CYP1B1 CYP27A1 CYP27C1 CYP7B1 CYS1 CYTL1 CYYR1 DACT1 DAZL DCBLD1 DCN DEPDC4 DES DIRAS3 DLK1 DMBT1 DMRTA1 DNAJB13 DNM1 DOK6 DPT DRAXIN DRD4 DSE DSG3 DST DTX1 DTX4 EBF3 ECEL1 EDIL3 EFHB EFNA2 EFR3B EGFL6 EIF2AK3 ELF1 ELMO1 ENPP1 ENTHD1 ENTPD3 ERF ERG ERICH6 ERVK3-1 EVA1A EXPH5 EYA1 EYA2 F2 F8 FAM107B FAM178B FAM20A FAM43B FANCB FAT3 FBXL7 FER1L6 FGD5 FGF10 FGF11 FGF18 FGFR3 FHAD1 FILIP1 FKBP7 FMO2 FMOD FN1 FNBP1L FNDC1 FNIP2 FOXC1 FOXD4 FOXO1 FREM1 FRMD7 FRMD8 FURIN FZD7 GADL1 GALNT1 GALNT4 GAP43 GAS1 GAS7 GDF11 GDF6 GEM GJA1 GJB2 GJB6 GLS GLUD2 GOLGA6A GOLGA7B GPC4 GPC6 GPR132 GPR153 GPR179 GPR61 GPR62 GPR68 GPRC5C GPX7 GRIA3 GRID2IP GRIK5 GRIN2A GRM1 GRM4 GRM5 GSTA4 GYG2 H2AC15 HAPLN3 HAS1 HAUS7 HAVCR2 HDIP1 HECTD2 HELZ HES1 HES4 HGD HIPK3 HIVEP1 HMCN1 HMX1 HNRNPA2B1 HOOK2 HOXB8 HOXB9 HOXD4 HRH1 HRH2 HS3ST1 HSPB2 HSPG2 HTR1D HTR2A HTRA1 HYCC2 ID1 ID4 IER5L IFFO2 IFITM10 IFT80 IGF1 IGF1R IGF2BP1 IGFBP3 IGFBP5 IGFBP7 IL18R1 IL18RAP IL1R1 IL27RA IL36R IQCJ-SCHIP1 ISCA1 ISLR ITGA5 ITGA7 ITGA8 ITGAE ITGAL ITGAV ITGB1BP2 ITM2B IVNS1ABP JAM3 JCHAIN JUN JUNB KANK4 KCNAB1 KCNIP1 KCNK1 KCNN4 KCNQ1 KDM2A KIAA1755 KLF10 KLHDC3 KLRD1 KRAS KREMEN2 KRT17 LAMC2 LAPTM4A LBH LCP2 LCT LDB2 LDLRAD2 LEF1 LGALS4 LGALS9 LGI2 LGI3 LGI4 LHB LIMA1 LIPC LMOD3 LRP1 LRRC15 LRRC32 LRRC56 LRRC74B LRRN4 LSAMP LTBP3 LUM LUZP1 LUZP2 LY6G5C LY6K LYG2 LYN LYPD5 MAF MAFB MALRD1 MAMLD1 MAN1A1 MAN2B1 MAP3K19 MAP3K4 MARCKSL1 MB21D2 MCAM MDFI MED12L MEDAG MEOX1 MEX3D MFAP4 MFGE8 MGP MICOS10 MID2 MINAR1 MITF MLLT11 MLNR MMP1 MMP13 MMP2 MMP23B MMP7 MMP8 MPIG6B MRC2 MSX2 MTUS1 MUC19 MXRA5 MYLIP MYO7B MYOM3 MYOT NANOS1 NAT1 NBL1 NCBP2L NDEL1 NEK2 NEMP2 NFATC2 NGRN NIBAN3 NINJ2 NIPSNAP3B NLRP9 NME7 NNMT NOS1AP NOTCH3 NOX4 NOXO1 NPAS1 NPFFR2 NPIPB6 NPL NPTN NPTX2 NPTXR NR2F1 NRF1 NRK NRP2 NSG1 NSG2 NUDT4B NXN NXPH4 OLFM1 OLFM2 OLFML2A OR7D2 P2RX7 P4HA3 PABPC4L PAGR1 PALMD PAM PARP15 PARPBP PCDH19 PCDHA4 PCDHA9 PCDHB9 PCDHGB1 PCOLCE2 PCSK1 PDE1A PDE1B PDE3A PDGFD PDGFRB PDK4 PDLIM3 PDLIM4 PDPN PDZD2 PEG3 PENK PGBD5 PHACTR2 PHTF2 PI15 PI4KB PIK3R3 PIM1 PINLYP PITPNM3 PITX2 PKIG PLA2R1 PLCH2 PLEKHG3 PLET1 PLOD1 PLOD2 PLPP4 PLTP PLXNA4 PLXNC1 PM20D2 PMEPA1 PMP22 POC1B-GALNT4 POLA1 POLN POU4F3 PPARGC1A PPEF1 PPM1H PPM1N PPP1R3F PPP1R3G PRDM10 PRDM6 PRDX4 PREX2 PRG4 PRICKLE2 PRKAG3 PRKCH PROS1 PROX2 PRR5L PRRX2 PRSS35 PRUNE1 PSD PSD2 PSD4 PTGER2 PTGFR PTH1R PTHLH PTK7 PTN PTPN6 RAB31 RAB7B RACGAP1 RAD9B RAI2 RAMP1 RANBP3L RARRES1 RARRES2 RASL10A RCAN2 RCBTB2 REC114 REEP1 REP15 REX1BD RFTN2 RFX7 RHOB RIC3 RIMS2 RIPK4 RND2 RNF122 RNF144A RNF145 ROBO1 ROS1 RSPO3 RUBCNL S100A10 S1PR1 SAMD4A SAMD5 SCN1B SCN4B SCUBE2 SCX SDK1 SDS SEC14L2 SEC14L6 SELENBP1 SELENOW SEMA5A SEMA6D SEPTIN3 SEPTIN7 SERPINF1 SERPING1 SETBP1 SEZ6L2 SFN SFRP1 SFRP2 SGCA SGCD SGO2 SGSM3 SH3BGRL SHC2 SHQ1 SHROOM4 SIK1 SIRPA SIX6 SLA SLC17A7 SLC19A1 SLC22A3 SLC23A1 SLC25A12 SLC29A1 SLC2A5 SLC30A3 SLC34A3 SLC41A2 SLC44A1 SLC44A3 SLC44A5 SLC51B SLC5A9 SLC6A7 SLC7A10 SLC8A3 SLIT3 SLITRK5 SMARCA1 SMC4 SMIM11 SMOC1 SMTN SNAI1 SNX10 SOBP SOCS3 SORCS2 SOX4 SOX8 SPACA6 SPI1 SPOCK1 SPON1 SPON2 SPP2 SPR SPRTN SPRY3 SPSB4 SRPX2 SRRM3 SRSF10 SSC5D SSPN SSTR2 ST3GAL5 ST6GALNAC6 STAB1 STARD10 STARD8 STAT3 STK38L SYN2 SYNDIG1 SYT12 SYT15 SYT3 TBC1D10A TBC1D3D TCEAL5 TCF19 TCF4 TDRD12 TEAD2 TEKT3 TENM1 TEX9 TGFB3 TGFBI THRB TIMP3 TIMP4 TLNRD1 TMED3 TMEM100 TMEM117 TMEM14A TMEM167A TMEM171 TMEM200C TMEM217 TMEM221 TMEM233 TMEM238 TMEM255A TMEM26 TMEM59L TMEM74B TMEM86A TMEM98 TMT1B TNC TNIK TNNT3 TNS1 TNS3 TPBGL TPM2 TPPP3 TPRG1 TPST2 TREX2 TRIB2 TRIM29 TRIM47 TRIM59 TRIM9 TRO TSC22D3 TSHR TSKU TSPAN1 TSPAN11 TSPAN13 TSPAN2 TTC24 TTC3 TUBA4A TUBD1 TXNIP TYMP UBE2E3 UBE2QL1 UBTD1 UNC5C USP47 UTS2R VAMP8 VASH2 VCAM1 VCPKMT VEGFC VSNL1 VSTM4 WFIKKN1 WFIKKN2 WNK3 WNT10B XIRP1 ZAP70 ZBTB43 ZBTB46 ZBTB7C ZC3H11D ZCCHC10 ZFAT ZGRF1 ZHX2 ZNF107 ZNF154 ZNF208 ZNF229 ZNF253 ZNF385B ZNF415 ZNF430 ZNF540 ZNF582 ZNF625 ZNF675 ZNF681 ZNF69 ZNF704 ZNF708 ZNF724 ZNF749 ZNF85 ZNF850 ZNF888 ZPLD1
Column: 10565_2026_10251_MOESM8_ESM.xlsx-sMSC_Cluster_8-AANAT

Paper: PMC13719724 (part 5 of 5)
